Source: Rummagene, which extracts columns of genes from supplementary tables. Genes are given as human symbols even where the study used another organism, and not in the table's order.

Genes (217): ITGA8 HNRNPK CD44 COL4A2 CORO1A FGA PGM5 DNM2 RPS11 RPS13 PRKAR1A VCP FGG LTBP4 FHL1 HSPG2 AHNAK PSMA4 RPL7 B2M CNDP2 VPS29 C8A FLOT1 ACTBL2 PSMC3 CYB5A S100A4 C8B GNAQ GPNMB EPDR1 MGP HMOX1 PLTP RPS6 RPS8 S100A8 GC ARPC3 MPO LTF COL14A1 HNRNPU HNRNPD MYH9 ARPC5 COX5B MYLK LOXL1 TPM4 CCT7 MYH11 AHSG RPLP2 SORBS2 EFEMP2 PGD ZYX TGFB1I1 RRBP1 CFB MFGE8 LRRC59 ITGB5 PURA FN1 TGFBI CTSD ASPN CCT8 RPS25 ITIH2 FBLN1 ALDH9A1 CFP CPN2 TPM1 RAC2 RPL10A VASP F2 VCL ATL3 CORO1B PRG4 PLCD1 USP5 FBLN2 MFAP5 HNRNPM RNPEP LMCD1 PSMB3 SH3BGRL DDX39B RPS2 RAB10 APOB PLG MAPK3 EHD2 APEX1 TUBB3 PDIA6 NPNT YWHAH RSU1 LGALS3 COPB2 GRHPR PA2G4 RPL6 COL6A3 APOA4 RRAS STOML2 ERP29 CORO1C SEC23A RPL9 LDB3 HP1BP3 ITGB2 SOD3 EFEMP1 DDOST RPL30 APOH RPL12 PARK7 COPA ASPH TPM3 C3 APOA1 RPS3 RAB14 TXNRD1 RPN2 UGDH APRT SCARB2 PFKP ITGAM ATIC RPS12 EFHD2 ACTN2 HNRNPA3 TMED7 HNRNPL ANXA4 HMGB1 PHB1 PDLIM3 RPS5 TUFM TTR FSCN1 LMOD1 OTUB1 ITIH4 COL6A1 CP CNN1 DARS1 RPL23 HRG ITGB1 DCN RPL23A RPL17 RPN1 TNS1 PSMA6 CAPG CFH CKAP4 TGM2 LMNB1 CAPN1 RPL22 SYNCRIP F13A1 EEF1G GNAS PPIB ARF1 BLVRB ARCN1 ISLR RPS9 CANX MVP CTSB CFD HSD17B4 ASAH1 GSTO1 COL4A1 CFL1 SNX1 S100A9 SRPX2 RPS16 ABI3BP NUCLEOLIN SLC3A2 ECM1 CD14 TXNDC5 PRDX1 NID2 FERMT3 ATP5PD COL18A1
Column: 42003_2023_4641_MOESM4_ESM.xlsx-Data_S7-Unnamed_9
Caption: atherosclerotic, stable atherosclerotic, and plaque-free healthy arteries using a label-free quantitative MS approach (Fig. **1**)  Supplementary Data 1-11

Genes (52): FLOT1 SERPING1 APOH TGFBI PLG TALDO1 FTH1 CFI PLD3 C8A LTF CORO1A B2M SERPINF1 HSD17B4 FGA ITIH4 PGD GC S100A8 FERMT3 TTR QSOX1 ANPEP F2 APOA1 CP ARHGDIB CFH GSTO1 PA2G4 ARF1 SLC4A1 FN1 FGG HRG CLU ITGAM F13A1 LCP1 ASAH1 CA2 CTSB CTSD SERPINC1 CD14 C3 LMNB1 C5 SERPINF2 TIMP3 C8B
Column: 42003_2023_4641_MOESM4_ESM.xlsx-Data_S7-Unnamed_10
Caption: atherosclerotic, stable atherosclerotic, and plaque-free healthy arteries using a label-free quantitative MS approach (Fig. **1**)  Supplementary Data 1-11

Genes (113): RSU1 NDUFV2 PARK7 PTGIS PGM5 SERPINB6 DHRS1 HAPLN1 MYH11 HSPB1 DNM2 DSTN SYNCRIP ARPC5 LOX PURA CNN1 PGRMC1 FHL1 EHD2 EPDR1 ZYX FLNA SMTN CALM1 COPA ITGB5 ARPC3 ACAN LAMB1 CSPG4 FLNC HSPG2 SH3BGRL COL18A1 MYL12A HSPA5 FBLN2 TXNRD1 ITGB1 PPP1R12A MDH1 ABI3BP HNRNPA3 CORO1B HNRNPD ANXA11 VCL CSRP1 PDLIM7 SLMAP SORBS2 PRKAR1A SNX1 MYL9 VASP FBLN5 NID2 DDX3X LOXL1 TLN1 ISLR TPM1 FBN1 LDB3 SNTB2 MFGE8 CCT7 ANXA4 UGDH MYLK TGFB1I1 CSRP2 BCAM ACTN1 PFKP LUM SOD3 FERMT2 LDHA AOC3 COPG1 AHNAK PLCD1 EFEMP1 NPNT PDLIM3 HSP90B1 LDHB MVP FBLIM1 TPM4 EPRS1 COL14A1 LMCD1 TXNDC5 SEC23A TAGLN2 GNG12 RPS13 GNAQ MAPK3 MYL6 TAGLN ITGA8 LAMB2 LTBP4 P4HB PABPC1 TNS1 LMOD1 ANXA5 ACTA2
Column: 42003_2023_4641_MOESM4_ESM.xlsx-Data_S7-Unnamed_11
Caption: atherosclerotic, stable atherosclerotic, and plaque-free healthy arteries using a label-free quantitative MS approach (Fig. **1**)  Supplementary Data 1-11

Genes (1009): IGFBP5 CALR F2 DEFA1 ADH1A SSBP1 COPG1 CLTB PGM5 GPI RPL17 GDI2 EIF4A1 P4HB RNASE3 BGN PRDX3 HNRNPCL1 TPM1 APMAP MMRN2 C9 SNRPD1 APOC2 PFN1 TAL1 PDLIM1 SH3BGRL3 RELL1 ITGAX MCAM PLIN2 TNFRSF11B TWF2 RHOG CYB5R1 ITGB1 TKT HSP90B1 UBA1 MASP2 TPP1 TYMP ARL8A MAPK1 SRI PTGDS IQGAP1 CP CD36 ARHGAP1 C1QTNF5 MEGF6 AIF1 GSTO1 CAPZA2 CD109 MMP19 OMD EEF1A1 ACOT9 ECHS1 MYL9 FABP5 PAPLN DYNC1I2 PTPRC TNXB CAPNS1 PUF60 DNAJB11 HNRNPA2B1 TUFM F10 ILF2 ASAH1 AMBP PALM2AKAP2 HSPG2 TUBB1 FIS1 ALDH7A1 ACTB CHCHD2 COX6B1 HLA-DRB1 CCN2 PZP DDX39A SERPINH1 MTHFD1 PABPC1 LAMA5 PDLIM4 TGFBI TIMP1 USP14 COL5A1 PCYOX1 SEPTIN7 ILK PYGB TPD52L2 UBE2N CLEC11A HNRNPR RPS16 SLC2A1 ETFA ABI3BP TGFB1I1 RPS2 ALDH9A1 FHL1 VTN LAMB2 COL6A2 ARPC4 EIF2S1 HNRNPM TPT1 KRT9 AIFM1 TLN2 SERBP1 A2M APOL1 NECAP2 KRT1 ETFB YWHAG CD14 RALA RARRES2 SERPINE2 SPP2 EPX APOB MSN HSPA1L PRPS1 DBNL EHD1 MYO1E LDHB PURA NIBAN1 MMP9 LBP IL4I1 RPS11 RPS19 ACAN HP CNN2 SPTA1 KANK2 PDCD6IP GANAB WDR1 PDLIM5 RPL22 PDLIM7 TNS3 CAPG MYL6 CANX ITM2B HADHA TF HDGF ARL6IP5 HSPE1 FCN3 CD163 FBLN2 CA2 TINAGL1 COL6A1 ANXA4 OAF TOLLIP MFAP4 RPS9 CAPN2 MMP12 SVIL FKBP10 SERPIND1 GPNMB DCTN1 COL14A1 CLTC MPRIP CEMIP HBD ANXA11 TUBB3 MAP1B TXNRD1 MXRA7 TUBB4A RAB5A TRIM28 AP2M1 CHMP4A USP5 EFHD2 PDLIM3 C8A TAGLN2 UBA52 CCT6A LSP1 CTHRC1 HADHB EPB42 IGFBP7 HNRNPA3 CCT8 KRT10 FNDC1 CSPG4 EHD2 SELENOM C12orf57 CRIP2 NAP1L1 HSPA8 SERPINE1 ALDH1A1 PSMA8 COLGALT1 STAB1 HYOU1 GDI1 KRT8 CFHR5 CSRP1 ANXA1 FGA IDH2 MAP4 YBX3 PRDX1 C11orf96 KRT18 CLIC1 SEPTIN11 GNAI2 MATN2 RAP1B ITIH4 DLAT GPX3 PGLS APOA2 ISLR SLC25A4 SNTB1 PCMT1 BPI ATRN MYL12A EEF1D COL3A1 HSD17B4 C4A CNOT12 ORM1 LAMB1 S100A9 FERMT2 PPP2R1A SERPINF2 IGFALS HBZ CAPZB PLS3 FKBP1A HNRNPH1 LAMC1 LAP3 RPS18 THBS2 LRG1 PLIN3 PXDN FMOD EEF1G GPLD1 ADIRF ADIPOQ RPS25 ITIH1 CSRP2 PIGR AK1 PARVA COL15A1 C1QC CFB CBR1 SNTB2 CLIP1 DIABLO ACTR3 KTN1 SNCG RNASE4 RPS12 LOXL1 CD9 CTNNA1 RBMX TUBB6 ERP44 RDX HADH VWF UQCRB HPR TUBB TMEM43 ADD2 PLOD1 ARF1 HLA-DRA CAVIN1 PGK1 MPP1 MYL6B CFHR3 PLEC CRYZ PSMA4 CLU APOE RAP1A HSPA5 HPX CAV1 PPP1R12C TAGLN ENAH PRG2 CES1 CRLF1 ATP5PF TLN1 RPL12 ARCN1 PSAP B2M PLD3 RTN4 YAP1 RTCB PRSS23 RPS4X PRDX6 YWHAB SF3B2 NUCB2 PAWR HNRNPD SPTBN1 C6 AIMP1 RNASE1 SMTN NID1 SOD2 PLXDC2 SULF1 APOH ATP5F1B NES AP2A1 CPN1 SYNPO2 LGALS1 ENO3 DPT MYOZ2 LMNB2 MPO KRT5 VDAC1 POSTN UQCRC1 PYGL RNPEP HIP1 TJP2 APOM ICAM1 SCFD1 CD59 PEBP1 HSPB1 HSP90AB1 SERPINA10 PRTN3 MYLK AKR1C1 SBDS DHX9 PDHB ACAA1 UGP2 ANPEP AEBP1 MGP SEC23A CUTA PPP1R12A ARHGDIA HSPA9 C4BPA RCN1 HNRNPUL2 SH3BGRL UQCRH HMCN1 SPARCL1 RPS3 SNX2 C1QBP PRKAR2A ANG BCAM GSN PCBP1 SND1 ANK1 ITGA3 RPS8 GNB2 PRKG1 ACTBL2 RCN2 PRELP CCL18 AP1B1 H2BC1 OGDH GRB2 ECM1 YWHAE MASP1 H2AC1 DECR1 STX7 CFD RPL23 AFM TFG CTSF CCT2 RAN LTF SQSTM1 ALDOA FUBP1 CAVIN2 PICALM GSTP1 CRTAC1 DMD SFPQ MIF BAG2 PA2G4 PDAP1 PML PLBD1 FLOT1 MARCKS RAB11A EZR HSPD1 CD74 HAPLN1 FUS RBP4 MYOF GLUD1 MDH1 TUBA1A ANXA7 ACTA2 ZYX IMPDH2 C7 LGMN COX5A PRG4 G6PD RPS6 DYNC1LI1 UQCRC2 EPS15L1 PLEKHO2 LPP DPYSL3 HNRNPA1 SEPTIN9 SCARB2 CNN3 STOML2 TUBB2A LCP1 SPARC SYNPO APCS UGDH TPI1 MAOB HAPLN3 FYCO1 F12 CALU CCN5 GLO1 C4B CALM1 DYNC1LI2 LAMA4 PHGDH ASPN ADAMDEC1 YWHAQ CFHR4 LUM CTNND1 DLST TMED7 ITGA7 POGLUT3 PDLIM2 AZGP1 HRG APP RAB2A SERPINA3 DAG1 DCTN2 F5 MARCO VAT1 RALY RPL15 LAMP1 RPLP2 S100A11 TPM2 FGL2 PARK7 GAS6 SNX18 AGRN NPM1 KIF5B ACTN1 HNRNPU SERPINF1 AP2B1 CTSZ EPB41L2 TPM3 VCP RHOA SOD3 OLFML3 LOX CCT4 BLVRB UACA H1-5 ITGB2 SERPINA6 TUBA4A GRN COL18A1 CTPS1 CAVIN3 ARHGDIB HNRNPDL HAMP CYB5R3 SNX1 PPP1R14A H1-0 PHB2 IGFBP6 CTSB CD44 AZU1 RCN3 C1S PROS1 LRPAP1 CLEC3B PLCD1 CPB2 AOC3 COL6A3 SSB SLC4A1 ALDH6A1 NRP1 BASP1 ATP5PO HK1 HMGB1 ANXA6 SLMAP PON1 HNRNPA1L2 SMOC2 CCDC80 MYO1D EHD3 YWHAH FLII TPM4 TES EFEMP1 SAA4 C5 LPA SDCBP VPS29 KRT2 CFP PCOLCE2 FGG ARPC3 HNRNPC TCP1 SPP1 C8G SPTB SETSIP NEXN PSMB3 SNX6 DES BAG3 AK2 JCHAIN TXN PF4V1 BANF1 PGAM1 TNS1 KCNAB2 APOA4 PPIA CAMP COTL1 AGFG1 PHB1 NUCLEOLIN PPBP WASL MMP1 H4C1 AHNAK CHMP4B CA1 GLIPR2 ADH5 GYG1 ATP5PD CIRBP TGM2 GAPDH PLG CPA3 EHD4 CD5L APOF FBLN5 ERO1A BLVRA FILIP1L EPPK1 CSTB CDC42 MGAT1 HSD17B12 PKM FBLIM1 DYNC1H1 RPSA CORO1C VIM NAPA SYNM TMOD3 EFHD1 APOC1 LRP1 YWHAZ PPIAL4A EEF2 MYH11 WDFY1 EIF4A2 ATP5F1A COL5A2 ITIH3 CTSA RAD23B HSPA4 CCT5 ANXA2 ACAA2 C4BPB CS EIF4H SORBS2 MFAP5 FTL CDH13 SEPTIN10 C1QA FKBP4 MDH2 CLIC4 PFKP FLNA LDHA FERMT3 FLNC CAPZA1 ATP5F1C LMOD1 ITIH5 EEA1 VCAN NUCB1 CFL2 PTBP1 DDX6 PSMA6 CAST MAPRE2 SFXN3 PDCD6 SERPINB1 ACTN4 PSMD9 PPT1 LRRFIP1 GPX1 PGLYRP2 A1BG ARPC1B CAP1 PRDX5 STIP1 COPE C1R IGFBP2 ADD1 FRZB LIMS2 SBSPON EFEMP2 COL4A2 CRKL MYH10 CMPK1 SOD1 IGFBP3 ALDH2 PRKRA OGN HNRNPK PPIB APOD CRMP1 TRIOBP LMCD1 TIMP2 FBLN1 HNRNPL CTSD VCL GLRX ELANE MMP2 IL34 SCP2 FH MYH9 TIMP3 SPTAN1 CALM3 TXNDC5 ARPC2 PLTP RPL18 PDIA6 APEX1 SQOR LGALS3 PSMB1 S100A6 PLS1 DCN LAMA2 LASP1 ALDH1B1 RAI14 MAMDC2 DDAH2 TMSB4X EPS15 RPL5 KHSRP GNB1 HTRA1 CTNNB1 ANXA5 CDV3 F13B TOR1AIP1 ERP29 HNRNPH3 GAA PSME1 RPS7 SORBS1 CPN2 MANF COPB2 EIF5A NDUFS1 PSMA5 DUSP3 HMGB2 NID2 PSMA1 TMED10 CKAP4 SGCD DBN1 ADH1B MAP1A C3 COL4A1 PGM1 H2BC3 ITGA1 APPL1 RNH1 RPL27 CCT3 RRBP1 SUSD2 RPL24 FKBP3 CHI3L1 NOTCH3 ST13 COX5B EMILIN2 F11 NPC2 UTRN NCEH1 GNAQ LTBP3 RRAS CTTN EMILIN1 F9 PDIA4 PRKAR1A SORBS3 PCOLCE SERPINC1 MFGE8 FBN1 FCGBP VPS35 ITGA2B TPSB2 IGF2 SNX3 NACA ATP6V1A COL1A1 EDIL3 VASP KCTD12 IMMT S100A10 RPLP0 VDAC3 FHL3 ACADVL RPL6 C2 HBG1 LTBP1 LDB3 H3C1 PGD APOC3 CAP2 OTUB1 TNC DPYSL2 XRCC6 SF3A1 NAGK LACTB RPL8 PRKCSH PRDX4 EIF3G ITGA8 PPP1CA LTBP4 CNN1 STOM ACP1 LIMS1 RAD23A HMOX1 CBX3 MATR3 AKAP12 ATP5MG SERPINA5 HBB ACTR2 ITGAM LTBP2 YBX1 COMP PEA15 ITGAV DHRS1 HSPB6 ANP32A VDAC2 CFL1 RACK1 PDIA3 PALLD SERPINB6 COPA ARPC1A AHSG SRSF1 MYO1C ITIH2 DSTN CRYAB IDH1 LOXL4 FLNB SEPTIN8 ACTR1A TJP1 HDLBP CCT7 PSMD3 HSD17B10 DARS1 STRN3 DCTN4 RSU1 AKR1A1 SELENBP1 SDHA ACO2 SSC5D PRDX2 FHL2 ELN TRIP6 CALD1 LGALS3BP S100A4 RAB1A CRK HSP90AA1 CNDP2 FGB XRCC5 TTR HLA-B ESD CPXM2 ITGB3 GC UBE2L3 ALB CTSS S100A8 CYFIP1 TCEAL3
Column: 42003_2023_4641_MOESM4_ESM.xlsx-Data_S7-Unnamed_17
Caption: atherosclerotic, stable atherosclerotic, and plaque-free healthy arteries using a label-free quantitative MS approach (Fig. **1**)  Supplementary Data 1-11

Genes (159): CFHR2 PLG C4B PTPRC HBZ HSD17B4 APMAP EPX C9 ASAH1 FTL APOE C1S COL1A2 CD14 DEFA1 LGMN FERMT3 C7 MMP12 ITIH4 FTH1 CPB2 CAT B2M C1QB COL12A1 LMNA IMMT SERPINC1 C2 BLVRA AGT CTSA ITGAX HRG LBP C1RL APOA2 CTSD LYZ APOL1 F5 SLC2A1 KCNAB2 TTR C1R CP PLD3 F13A1 CFH A2M G6PD MST1 GSTO1 C8B CFHR1 LCP1 SELENOP H1-5 EPB42 TALDO1 CD36 MPP1 C5 ARF1 RNASE3 TIMP3 CPN1 CPA3 IGLL5 SERPIND1 C8A C8G STOM C4A SERPINF1 VWF ARHGDIB SERPINF2 MAN1A1 LMNB2 ITGAM ANPEP F13B AFM MNDA CEMIP CAMP C4BPA VTN APOF CA2 ENO1 AZU1 KLKB1 ARPC4 CHI3L1 HLA-DRA FCN3 TGFBI FGB PGD SERPINA6 HPR MMP9 IGFALS SERPINA4 C4BPB LTF FLOT1 KNG1 HBD APOM THBS1 F2 ANK1 PLBD1 SERPINA1 PRG2 CORO1A APOC3 SLC4A1 TAL1 F10 HABP2 GRN FGG C3 ADAMDEC1 C6 APOA1 VDAC3 SERPING1 GLRX EPB41 ACP1 FLNB HBB CFI C1QC FGA PGLYRP2 GC CLU S100A8 QSOX1 GPLD1 LMNB1 CTSB ELANE SERPINB1 CDH1 ADD2 SPTA1 APOH CA1 FN1 PA2G4
Column: 42003_2023_4641_MOESM4_ESM.xlsx-Data_S7-Unnamed_18
Caption: atherosclerotic, stable atherosclerotic, and plaque-free healthy arteries using a label-free quantitative MS approach (Fig. **1**)  Supplementary Data 1-11

Genes (421): CNN2 NEXN CBX1 PRKG1 ACIN1 ACTN4 MVP ALDH6A1 RPL27 LMNA DAG1 FABP3 AHNAK2 TINAGL1 PRDX4 YWHAQ TXN ACAN ITGB1 ITGA1 NPNT GDI1 KRT18 ANXA4 LIMS1 FSTL1 SYNM DDX17 DYNLL1 ALDH1B1 DMD ITGA8 EPN1 TPR LPP PDLIM5 ITIH5 STIP1 FBLIM1 ALDH7A1 EEA1 AGRN LDHA LMOD1 OGN C1orf198 EHD3 RPS17 PARK7 GSN VCAN P4HB SBSPON ABI1 NIBAN1 FLII EFHD1 PHGDH PRELP CDH13 FBLN2 NDUFV2 PPP1R18 YBX3 CNOT12 DYNC1LI2 EPS15 PFKP HSPG2 KANK2 PGRMC1 CTPS1 TJP1 SEPTIN8 KIF5B MYL12A AKR1C1 SUGT1 MDH1 CDC42EP4 ETFB NID1 HSPA2 EPB41L2 CALM1 TXNL1 UBA52 PDLIM3 ARPC1A PSMB1 MAP2 FLNC PSMA2 LAMB2 SPARC NAPG RAI14 IMPDH2 YWHAE SNX18 SRSF1 PGM5 LAMB1 BAG2 MSN ITGB5 HSPB6 CUTA NOTCH3 SPTAN1 ARPC3 SNX1 PLS3 COPA ADH5 MYO1D ILF2 H2AC1 PDLIM2 MAP1A COL15A1 TXNRD1 PLXDC2 MYLK DDX39A HIP1 CPXM2 DYNC1I2 PRKAR2A TPM4 UGDH EPDR1 SORBS3 PALM2AKAP2 FLNA ARHGAP1 GNG12 MAP1B DPYSL3 TPM2 PURA FARP1 DBNL SORBS1 LAMA5 SEC23A CRYAB MATN2 UACA HNRNPA3 TXNDC5 DNM2 CTNNA1 HSPB1 DCTN2 ARPC5 NID2 CCT7 TOR1AIP1 HAPLN1 KRT8 KTN1 CRIP2 PALLD CPNE1 LAMC1 MAPRE1 CAPN2 LOXL4 NPM1 SPTBN1 SNTB1 TGFB1I1 DPT PDLIM1 ADIPOQ SOD3 RSU1 ADH1A NDRG1 CALU EFEMP1 DDB1 CAST ALDH2 CLIC4 ANXA11 HSPA1A YAP1 FNDC1 SELENBP1 HSPA9 PPP1CA TMOD3 EPS15L1 TPM1 DSTN DYNC1LI1 PABPC1 SNX9 FBLN5 EMILIN1 HYOU1 SELENOM SVIL CSRP2 LTBP3 CMPK1 ILK PPP1R14A WASL NES NSFL1C PDLIM4 FCGBP MAOB ACTA2 ABI3BP PGM1 OMD ANXA5 HADH LRP1 COL14A1 LDHB EHD2 IL34 LGALS1 VIM TUBB2A ITGA3 SBDS SYNPO SLMAP FHL1 PSMA8 RTCB TAGLN2 COL18A1 RCN2 AHNAK LOXL1 LASP1 CAVIN3 WARS1 CFL2 LOX TES GATD3 ACAT1 VASP DDX6 CAPZA2 PRKAR1A SMTN GNAQ C12orf57 SERPINB6 CAP1 RARRES2 CNN3 SEPTIN7 PLIN3 RAD23B TAGLN SGCD SORBS2 HNRNPDL PUF60 CSPG4 ITGA7 AKAP12 CCN2 CRIP1 CES1 FERMT2 TMOD1 ITGAV AOC3 NAP1L4 MYH10 PRKRA PSMD9 UTRN LDB3 STRN3 TJP2 ZYX LTBP1 SUSD2 HSPA8 LRRC47 TNS1 IGFBP7 SH3BGRL TNS3 EEF1B2 CAVIN1 CAP2 LIMS2 BAG3 TRIOBP COPE PODN TFG LRRFIP1 CTNND1 LMCD1 TRIM28 LARS1 CRK DHRS1 PTGIS LUM DUT MYL6B SNTB2 VCL SEPTIN10 MYO1C AIMP1 HSPE1 HDLBP MYL9 RCN1 COPG1 RPS13 TPD52L2 EHD1 MFGE8 DDX1 AK1 RBPMS DDAH2 ANXA6 ACTB UBXN1 ACTN1 HAPLN3 RDX EPRS1 ISLR TRIP6 FILIP1L PLCD1 MYH11 DCTN1 CMAS MPRIP BCAM PPP1R12B PPIA PPIAL4A FKBP4 FBN1 APP COL5A1 DPYSL2 PYGB CORO1B DDX3X CALM3 TLN2 SPARCL1 SEPTIN12 CSRP1 ECHS1 HSPA5 AP3B1 PAWR CTNNB1 POGLUT3 SPON1 MFAP4 HSP90B1 HNRNPUL2 EIF4H MYOZ2 DBN1 RELL1 ELN CTTN ENAH ACTR1B PPP1R12C SEPTIN11 EIF2S1 CCT4 LAMA4 GYG1 FMOD SYNPO2 CALD1 CNN1 SYNCRIP FHL2 MEGF6 PDLIM7 MXRA7 FYCO1 TLN1 CLIP1 HMCN1 LTBP4 FHL3 TUBB6 MAPK3 MAP4 HNRNPD MYL6 ANXA7 MAPK1 PPP1R12A LTBP2 EZR DCTN4 LAMA2 YBX1 MCAM PLXNB2 MATR3
Column: 42003_2023_4641_MOESM4_ESM.xlsx-Data_S7-Unnamed_19
Caption: atherosclerotic, stable atherosclerotic, and plaque-free healthy arteries using a label-free quantitative MS approach (Fig. **1**)  Supplementary Data 1-11

Paper: PMC10011552
